Source: Rummagene, which extracts columns of genes from supplementary tables. Genes are given as human symbols even where the study used another organism, and not in the table's order.

Genes (1483): PIGT, RNPS1, KCTD1, DYNLT3, CKB, GPAA1, HES4, MYL12B, EMX2, NDUFB5, LDHB, GUK1, COMTD1, MTCH1, CXCL12, RTL8C, NDUFS2, NDUFS8, CDKL2, APMAP, HSP90AB1, SDC4, HNRNPU, ANP32A, NAPEPLD, PPP1R1A, RPL23, CLCNKA, CUTA, MET, PDZK1IP1, MXRA7, DUSP2, CGNL1, ATP5ME, BEX3, MYH10, IER3, ACSL1, BRD4, ATP5PO, BCL3, MAL2, NDUFB2, C12orf75, HLA-DRB5, NDUFV2, ANXA2, NME3, H1-0, LAPTM4B, SNX5, CCNL1, BRD2, EMC3, ZNF706, BCAS1, LAMTOR5, PPP2R5A, RPL35A, ARID5A, DNAJC19, SH3BGRL3, DNASE1, SLC25A4, RPS19, GPRC5C, PDK4, COX7C, CSTB, ID2, RAB5A, CDC73, MIDEAS, ATP6V1E1, NUCB1, SDC2, MRPL41, SH3YL1, TIMP1, PLCB4, LSM2, LPAR6, ISCU, BRI3, PPCS, SAT1, RPL22, UQCRC2, MMP7, RCN2, PLPP5, FAM3B, ANKRD37, C19orf33, CYB5A, SOSTDC1, TRIB1, GPR155, RPS25, SKAP2, LMAN1, HEBP2, ATP5PF, GADD45G, ZFP36, IVNS1ABP, CTSH, GLUL, BICC1, MT1X, GGCT, MSN, ANK3, ANXA1, CALM2, PERP, PLEKHA1, RSL24D1, AUP1, NDUFS6, ZNF44, NME4, PTBP3, NDUFB4, CTDNEP1, SNX2, PNPLA2, EIF3E, FBXO7, AREG, ACADVL, PKP4, EFEMP1, N4BP2L2, ARF6, SFTA2, USP53, AAK1, C6orf132, ESAM, GRB7, HSPD1, RPS21, THY1, DDX3X, TMEM208, XRCC6, CTSF, RHOF, IRF1, IFI27L2, LAMP2, TCIM, DHRS7, NDUFS3, CCNI, THSD7A, COX6A1, CIB1, CYSTM1, HCFC1R1, PPP1R11, CAPZB, CSRP2, NDUFA3, TSPAN4, IGFBP3, PBX1, RBBP4, PPA1, SNRPB2, SELENOW, SLC60A1, MT-ND4L, FOS, ANXA11, CHCHD10, COL6A1, PICALM, RPS15, TMEM37, BTG2, RPL18A, PSMD6, FECH, NQO2, LTBP3, ANAPC16, PGRMC1, WAC, SPP1, CA2, USF2, GALM, KCNJ15, HIF1A, NR4A2, PTPN14, RAB34, TMPRSS4, TFAP2C, RNF11, EIF5A, DNAJB6, COX5A, CPVL, TMEM9B, FXYD2, ZFYVE16, PCDH9, MIF, EMP3, SLC12A1, CCNG1, MUC1, DBI, CPEB4, METRNL, GSTM3, AKR1C1, RTN3, RDH10, RBM17, ATP6V0A4, SLC2A13, HSPA5, TMED10, SRSF5, KLF2, GPAT3, ZFYVE21, ECHDC1, PLS3, SLC25A5, PAFAH1B3, TFAP2B, ALDH1A3, TACSTD2, SRGAP3, COX20, FAM110C, ACAA2, PRSS8, SELENOK, EGR3, U2SURP, TAX1BP3, ALDH1A1, BCAM, CASR, PPP1R15A, MPC1, UBB, PKD2, GOLM1, LDHA, NDUFA2, G0S2, TAGLN3, HOXA7, SGK1, CDC42SE2, MARCKSL1, PFKFB3, ALDH4A1, AHNAK, IL1R2, TPST2, SNRK, PRDX6, TMA7, NDUFV1, CLU, PAWR, ZC3HAV1, PPP1R2, MTURN, PHLDA2, ADGRF1, FAT1, CHMP1B, UQCC5, RHOA, CCL2, CMPK1, NDUFB10, DDX17, DDX21, P3H2, SRSF7, MTPN, WFDC2, STXBP6, DDIT4L, CD81, PAPPA2, ARHGEF35, P4HB, TIMP3, UQCRQ, GHITM, BNIP3L, C11orf58, KRT8, SERPING1, MAFF, RHOBTB3, HINT1, PMAIP1, INSR, SLC44A2, UTRN, EMC10, ATP5IF1, TMEM213, GNAI2, THSD4, SCP2, GPX3, ZNF503, NAAA, HLA-DPA1, ZYX, WNT10A, CRYAB, GPC3, ITGB8, CLCN5, CALR, ECH1, KCNJ16, CTSD, HOXA9, NDFIP1, MMP24OS, AKAP9, EDF1, FOLR3, CALCA, SUB1, COQ9, CFDP1, FSCN1, HNRNPD, NARF, HSP90B1, TLN2, PDLIM1, CYFIP2, CLK1, SWAP70, MT1G, KCNK15, PPDPF, PRRG4, CD55, NPDC1, RASD1, ODC1, JMJD1C, ATP5MF, SLCO1A2, CETN2, ACTB, HELZ2, SMS, ICAM1, CDS1, NDUFC1, MRPL18, FAM53C, CD47, JUNB, SERF2, MYL9, HSD17B12, FARP1, AMD1, ABHD5, RAB11A, FYTTD1, FOSL2, CDV3, MRPL34, NDUFA1, ZFP36L2, ATP1A1, TAGLN2, MID1IP1, HSPH1, NFYB, BCAP31, ENO1, LSM8, AP2S1, ECHS1, MICOS10, ATP5MG, ETS2, IGFBP5, KMT2A, STEAP4, NFKBIA, NDUFA9, RPL38, MGLL, HMGN5, GABRP, NUPR1, GSTK1, ADI1, GNAS, UBE2B, RNASEH2C, ZBTB20, SOD1, MRPL36, SMIM24, LGALS1, LRRFIP1, CNN3, ATF3, ATP1B3, SLC5A3, ARL6IP5, RPS23, OCIAD2, SHB, TOMM7, ARHGAP24, TMEM147, SLC16A7, CLIC1, SLC22A2, SPOCK1, ENPP1, COA3, RAC1, SPINT2, YPEL2, AQP1, NNMT, MICU2, DEPTOR, ECI2, MT2A, MICOS13, LAPTM4A, ID4, TRA2A, H3-3A, CADM1, NFKBIZ, PDIA4, ALDH6A1, FGL2, MUC15, NTN4, COXFA4, S100A16, ESRRG, HSPA6, SERPINA5, PSAP, TXNDC17, BEX1, HIPK2, NDUFB1, NICOL1, ADIRF, NDUFA13, ARHGAP29, SHMT1, RPL34, CDKN1C, GRN, SHISA5, FXYD3, WSB1, TEX264, RRAD, RPL22L1, NMNAT3, CPE, STX4, BCL7A, ZNF331, TSPAN7, PDIA6, PTMA, CCT2, TMEM14C, PDLIM4, RPL30, GSTP1, ITFG1, SCD5, SKIL, UQCRFS1, CCNP, LAMB1, AOC1, COX6B1, BSG, CST3, CFI, SLC3A1, ZFP36L1, S100A2, TUBA1A, TPST1, ARHGEF5, GDI1, TFPI, SCARA3, ANXA3, PCBP2, GTF2I, MYH8, SPCS1, UBXN1, JPT1, OSR2, LAMP1, EGR2, EEF1A1, SERINC2, TOB1, SDHD, OST4, OSER1, EEF1D, SUMO2, PFKP, KLF5, SPCS2, FAM107A, ABCA5, ITM2A, RBP5, FLNA, COA8, NDUFA6, EPHX2, ATP6V1H, DAB2, LITAF, EPCAM, SOD2, UBAC2, UXS1, IFIT3, HSPA8, APLP2, RAB13, RPS12, TMBIM6, SCIN, KRT7, TAP1, EIF1, TMEM72, SRI, IDI1, MYDGF, PRR15L, CACYBP, PRDX3, BEX2, CTSZ, LYRM1, AP1M2, RPL41, CDC42EP3, KDM6B, S100A6, FOXC1, TMEM54, AP1S3, ITGB1, DDX52, INSIG1, HOXC10, DDB1, RPS29, ACSM3, SOD3, RPS26, SLIRP, GLB1, KMT2E, RAB3IP, HMGA1, MYADM, SYNGR2, RPL35, PPIF, RPS27, TMEM171, RPS16, SOCS1, HNRNPA0, PFDN4, MECOM, ANKRD12, EMP1, NDUFB9, ARLN, AIF1L, GPX1, NDUFB6, SERPINH1, SCPEP1, S100A14, LMAN2, RIPK4, HSP90AA1, RBM47, ANKRD42, KCNJ1, SOX9, SLC35F5, CD46, DAD1, RPS24, PIM3, IGFBP7, RPS13, TCEAL4, SDHB, NUDT4, SF1, SIVA1, AFDN, ISOC1, IMPDH2, WNK4, PTP4A1, CDC26, NUDT3, NDUFA8, HOXB9, JMJD8, UQCRH, PAPOLA, POU3F3, NCOA4, CYBA, S100A4, BRK1, CTNND1, MDH2, KRT18, RNF213, ATP5F1A, CCN2, PPA2, CDK2AP2, PFKL, B2M, PBLD, FIBIN, SERTAD1, PVALB, SPINT1, IFNGR2, PDHB, COX7B, PROM1, TPI1, HEBP1, RERE, RRBP1, GTF3C6, SEC11C, FTH1, MYLIP, PSMB2, GPX4, RPS3, PAX8, ZDHHC4, NDUFS4, CLSTN1, CLTRN, BCL2L1, FH, DDR1, GSTO1, TUBB2A, NDUFB3, DUSP5, SLC75A1, CCZ1, NECTIN2, AKIRIN1, PDHA1, ABLIM1, ZC3H12A, FAM162A, MLF1, SHISA3, JAG1, FOXJ1, CCDC71L, RBMS1, UBC, PDE1A, PDXK, FHL1, HOOK2, LY6E, SMIM30, PLAU, GCNT3, DUSP6, CEBPB, CAVIN3, TSC22D3, CAMK2N1, HOXB6, NARS1, LMNA, MYL12A, EZR, FDX1, ARC, KLF10, PPP1CB, ADRB2, RPN2, RPL31, RGS16, MAEA, HSPB1, NCOA7, TMSB10, PRCP, FGF9, CD74, SERPINA4, MACF1, MIDN, CNN2, SERPINA1, SERINC5, OGDHL, H1-2, NDUFA12, ATP5PB, RPL21, JUN, ANAPC11, NDUFB11, CLCNKB, OCLN, RCN1, ATP5MC3, JUND, RBPMS, SPTLC2, DNAJA1, RPS10, HLA-C, TSPAN1, ITM2B, CAPS, BAG1, S100A13, CD24, HIBADH, SLC1A5, CHD9, ERP29, MYC, CARHSP1, RPN1, DUSP15, PSMB3, SLC6A12, PPFIBP1, ALDH1L1, SLC4A11, ERH, VIM, RPL9, HLA-B, LTB, SELENOM, MCRIP2, PPP1R14C, KIF12, MKNK2, FOSL1, TAF7, RND3, RPS15A, CAST, ID3, RBP1, PCSK1N, PMVK, ROMO1, RPS27L, EFNA1, ERP44, DMKN, SYPL1, CAPN1, RPL13, CPM, TSPAN8, PDZK1, PDCD6, CREG1, PCK1, TMEM9, MAP3K1, ARL4D, ATP6V0E1, GBE1, PDCD7, DCDC2, TNFRSF12A, PAX2, POLR2J3, CSRNP1, TMSB4X, ASRGL1, HSD11B2, ATP5MC1, ACAT1, ATP6V1B1, ITGB6, STAU1, SASH1, TMEM230, SQSTM1, PLPP3, RPL37A, TNS3, CD9, RALYL, COX5B, NDUFC2, RCAN1, DUSP9, TGIF1, MANF, NUPR2, CFL1, CCT6A, EXPH5, RHOB, SET, RPS20, SPRING1, SPTBN1, TLN1, TMBIM1, GAS6, SDHA, TECR, EIF4A3, SYNGR1, RPS14, ISG15, NKTR, CNDP2, MCCD1, TAPBP, FABP3, SOWAHC, ADGRG1, ARL5B, SULT2B1, CYRIB, TMEM139, COMT, PFN1, CXCL2, NFIL3, LPIN1, DDX6, SH3GL3, BST2, TBL1X, CLDN1, RPL27A, PLEKHJ1, TUBB4B, TESC, ATP5F1D, NAXE, MT-CO2, MOCS2, ENY2, SALL1, CRIP1, CREB3L2, CAT, COL18A1, BHLHE40, MRPS15, GLOD4, TFCP2L1, LMO4, ZNF181, GEM, CITED2, HES1, HNRNPF, SMOC2, TGM2, MXI1, GOT1, SSBP4, AK2, PCBD1, RBM8A, NDUFS1, SKP1, UQCR10, DYNC2LI1, TUBA1B, AP1S1, PRMT9, YBX3, MPG, MRPL35, KLHL13, CTSL, PRSS22, SLC3A2, MTHFD1, OFD1, POLD2, FYB1, CD59, RPL3, CHPF, PLP2, KNG1, PRUNE2, MDH1, EIF3K, SINHCAF, SRP9, NDRG2, IMPA2, ALDH2, PON2, SUCLG2, MRPL57, HLA-A, PDIA3, COX7A2, RPL37, KIAA0040, GLRX, PCCA, RNF144B, PNRC1, CISD1, UCHL1, KDSR, RABAC1, TPBG, SPOCK2, UQCRC1, GPNMB, CRIP2, VDAC2, LMO7, ATP6V1A, CTSA, ATP6AP1, MTX2, RAB4A, HPRT1, PTGR1, RASL11A, VAMP2, RPL36AL, CAPG, BAMBI, ESD, OAT, ALDH3A2, SLC38A11, MRPL15, GADD45A, PRXL2A, IL32, BACE2, RGS3, RPS11, IFITM2, NDUFB7, CCDC198, CBX6, BIRC3, MACROD1, DPP4, COX17, RGS5, RAB9A, MRPL16, PARK7, CD63, PKM, STAT3, STX12, RTN4, AIG1, TIAL1, ATP1B1, ILK, LEPROT, SCAF11, MGST1, SRSF3, ASAH1, S100A10, SH2D3A, CSRP1, PPIA, NDUFA10, ELF3, YPEL3, CREM, ACTN1, TRAF4, FAAP20, TMEM176B, RPL4, GAPDH, CDH2, SFRP1, KLRG2, FAM177A1, ELOB, NDUFB8, ARID4B, IRX3, ADAMTS1, C1orf54, VASP, TRIM28, NSA2, DDIT3, TOR1AIP2, REEP5, IER2, MAGED1, NDUFS7, SPX, MINDY2, MT-ATP6, KRT19, VDAC1, SUCLG1, TFF3, RBM23, DLD, H1-10, S100A11, NTAN1, SMAD2, MGST3, MAL, UBR1, RPL32, PLK3, ANXA4, RSRP1, FGF18, PTGER3, ACO2, LCMT1, GABARAPL1, CEBPD, SPPL2A, PKN1, FUCA1, QPCT, CLDN4, CDC42EP1, GLUD1, NAPSA, CAPZA1, FLRT3, HLA-DMB, PIGR, ATP5MK, APOO, ARPC3, NR2F2, PABPC1, FOLR1, ATP5MC2, UBL5, COBLL1, SORL1, TPM1, MPLKIP, GPRC5A, GBP1, REPIN1, PLAAT3, TUBB, NEDD9, YWHAZ, PARD6B, ELF5, PRDX5, SNRPN, PTMS, MVP, IGFBP2, PRKCSH, SLC25A33, PGK1, TCEAL9, ARPC1B, SLC25A3, CDKN1A, PRDX2, NDUFA5, UPF2, YPEL5, EGF, EGR1, SLC39A1, AAMP, PMM1, THBS1, HNF1B, TNFRSF11B, PCBP1, ERBB4, TINAGL1, SERPINB1, ST14, GPR160, PTTG1IP, GSN, RNF24, SELENOS, PLSCR1, PABPC4, AZIN1, ACTG1, SUMO3, GADD45B, CITED4, SUCNR1, RPL14, RPL19, NNT, HOXA10, UMOD, VAMP8, DEAF1, CCN1, LGMN, SLC25A37, JAK1, PCP4, SLC25A25, NFE2L2, HSPA9, EHD4, SPATS2L, FHL2, ATP5F1E, PIM1, DEGS1, EPS8L2, AUH, SOCS3, TPM4, C1QBP, CLEC11A, UPP1, SOX4, SRRM2, WDR1, ITM2C, MYL6, COX8A, RPS3A, AKT2, NOSTRIN, CLN5, BBOX1, WEE1, PPP2R1A, MCL1, CA12, GNG11, GDI2, RHOU, RARRES2, PCNP, COX4I1, CHL1, KLF4, IMMP2L, MAT2A, NR0B2, PPP1R15B, RPLP2, DNAJC21, ATP5F1C, TACC1, CPT2, WTAP, SERP1, FAM89B, SCCPDH, TMED3, FOSB, KCNIP4, SULT1C2, OCIAD1, RSL1D1, HNRNPA1, DNAJB4, TMEM52B, DNAJB9, TMEM205, HNRNPA2B1, CALD1, SERTAD3, CBR1, SSU72, MRNIP, COX6C, LSR, DHX36, RPL39, LGALS3BP, C16orf89, HLA-DRB1, MRPL13, DUSP1, ALDOA, TXN, HADHB, AKAP12, NQO1, HSPA1B, MT-CYB, TM4SF1, RPL36A, PANK2, AGPAT2, ACP3, TYMP, VMP1, STUB1, EIF4G2, NDUFAB1, FTL, DNAJB1, GIPC1, CLDN7, IDH2, TUBB2B, ETFB, GYPC, TNRC6B, DECR1, WLS, UGCG, CLDN16, COX7A1, EFEMP2, CHMP5, STMP1, H3-3B, CHMP4B, ZNF83, OS9, OPTN, CYP1B1, UQCR11, LPIN2, TMEM59, TRIM69, VPS37B, H4C3, TRIM47, MT-ND5, CAP1, HSPA1A, PNISR, NAMPT, KLF6, TAF9, HDGF, MRPS6, LGI2, PEBP1, PHGDH, HNRNPC, DYNLL1, ISYNA1, PRR13, UBE2S, SAT2, ADM, NFAT5, TXNIP, SMDT1, DYNLRB1, SNX10, WNK1, ABHD14B, PTGER2, MRPS16, TMEM176A, PPIB, PTH1R, DNAJB11, DNAJC8, SLC6A8, HSPG2, DDIT4, RTRAF, NFIA, GGT6, A4GALT, SDCBP, LGALS3, MT-ND1, CRYL1, SDC1, EFHD1, CLDN3, BTG1, MT1E, FKBP2, SSR4, GMDS, CD82, LBH, CAVIN1, UGT2B7, ATP5F1B, ZFAND2A, CYCS, COTL1, ABHD11, MT-CO1, RPS28, PSME1, UQCRB, VWA1, DHCR24, YWHAH, LSM14A, MT-CO3, SEMA4A, TPM3, RND1, PSMB9, RNF114, NFATC3, DEGS2, MT-ND4, KAZN, HLA-DRA, SLC25A6, IRF7, ATP6V0B, CSDE1, PILRB, BSND, HSPA2, LIX1, NASP, ACSL4, BORCS7, FAM110B, HSPE1, ORAI2, SLPI, PSMB1, RPS8, AKR1B1, PA2G4, RRAGD, ARID5B, SDHC, PURA, S100A1, AHCYL1, HLA-E, TFPI2, ANK2, AFF4, ATP5MJ, GDF15, ID1, JADE1, ARG2, TPT1, CLDN10, APP, ACADM, XBP1, HOXB8, CHMP2A, STMN1, PHYHIPL, C5orf24, TIFA, YTHDC1, GPM6B, B3GNT5, TIMM13, CLDN14, RPL18, RPL5, BAG3, TUFM, ATP6AP2, DEPP1, TSC22D1, UGP2, ERRFI1, MT-ND2, CYC1, TMED9, HOXD8, ARRDC3, CXCL14, CDH16, HYAL1, CPQ, IGFBP6, CLMN, MLEC, RPL29, RPL26L1, CTSB, ATP5PD, COA1, RAB17, H2AC6, PHYH, MT-ND3, ANXA6, CA4, RRAGC, RPS6, CLIC4, PPP2CB, DDX5, NR4A1, MAP1LC3B, TM9SF2, SYNE2, MYO9A, CD151, DNER, ARF4, RHOC, DEFB1, EMC7, TSPO, CANX, SHISA2, SEMA6D, KRTCAP2, NME1, VCL, PHLDA1, TNFSF10, PHPT1
Column: 41467_2019_13382_MOESM6_ESM.xlsx-AdultCombined_subcluster10-gene
Caption: classified to mesenchymal-1, -2, and -5 clusters in organoids (Fig. 1e, f, Supplementary Data **3**)  Supplementary Data 3

Genes (206): METTL26, SLC12A3, MRPL50, ADIRF, HSF1, HNF1B, INPP5J, RAB8A, PTGER3, GPX3, ATL2, YWHAH, MT-CO3, DNAJC25, RPS25, SKP1, TUFM, SCRN1, EGF, IMPA1, PCP4, TNFRSF11B, MRPS35, PPP1R1A, CFAP68, PRSS23, MPRIP, FOXC1, MRPL44, PFKFB3, COQ9, UMOD, GPAT3, MEST, JMJD8, SPP1, ATP6AP1, GCGR, RBM7, SPRYD7, CCN1, JUN, OLA1, PAK4, UBA1, TPD52, LRRC59, DEFB1, LAMTOR5, RAB3GAP1, NIT2, ATP5F1B, SEC11C, AGR2, CIB1, ARLN, ATP6V0D2, WBP4, BST2, DNER, SGTA, CLDN10, FGF9, FBXO8, COX11, CA12, MVP, FUCA2, CHMP2A, SLC60A1, PHF14, THEM4, CLDN8, SERPINA5, TMEM160, WFDC2, MRPS7, G0S2, VDAC1, SUGP2, KNG1, MYO9A, SSBP3, RAP1GAP, CA2, CRABP1, MT-CO1, TSEN15, VEZT, CCND1, MRPS12, RHOT2, ACOT11, MRPS6, IGFBP6, ENOX1, COA6, UQCRC1, MVB12A, EPC1, RPS6, RNPC3, MT-ATP6, SDHAF3, PHGDH, NDUFB10, MT-CYB, MRPL58, ITGB6, SNAPC5, RAB9A, ID1, BZW1, RBKS, GNB2, SPTAN1, MPZL1, FKBP2, PBXIP1, HOXC9, RARRES2, MT-CO2, NR1H2, ZDHHC6, MT-ND3, LHX1, AGA, CCT2, TMPRSS4, SPACA9, NUTF2, PCCB, IDH3G, RASD1, RPS7, CALM2, WASHC1, TMEM203, AAMDC, HSPA2, MRPL32, IP6K1, AK1, TXNL4A, DCK, TSPAN13, ST3GAL4, GDF15, SCML1, MAX, NDFIP1, MT-ND4, MT-ND2, HYCC2, GLRX, ZDHHC3, EMX1, DGCR6L, ZNF622, PSMB3, RHCG, CXCL14, UBAC1, QTRT1, ATP5PF, SH3GLB1, ACTR1A, CITED2, DUSP6, MUC15, TMEM213, TIMM8B, S100A6, RAB17, BAX, PUF60, DCTPP1, HOXD1, TMEM11, NDUFS3, BBOX1, PHB1, SLC12A1, GP2, MT-ND1, MT-ND5, NAE1, SLC5A3, WNK1, UPP1, ATP6V0E1, UBXN1, ACSL4, PLD3, KLF6, BUD31, HSD11B2, MRPL55, TNS1, RPL34, TMEM52B, ACO2, SEC11A, GSTM3, TMEM127, XRN2
Column: 41467_2019_13382_MOESM6_ESM.xlsx-AdultCombined_subcluster10_4-Unnamed_6
Caption: classified to mesenchymal-1, -2, and -5 clusters in organoids (Fig. 1e, f, Supplementary Data **3**)  Supplementary Data 3

Genes (1795): SET, ARPC3, ITGB1, TMEM230, AFDN, PPP4C, GTF3A, DDX3X, RCC2, RPL18A, CCNB1, COX5B, VPS35, XPO1, POP7, PMAIP1, TOP2A, NUF2, SLC25A5, DARS1, LMNB1, ENAH, NDUFS2, SMC2, VCAN, GTSE1, KIFC1, SMARCA5, PABPN1, TRAPPC6A, HNRNPH1, ATP5ME, HSPA5, DCAF7, PPP2R2B, CKS2, RPS19BP1, CHD4, TAF10, RPS26, ARL4C, IRX3, TMEM59, EEF1A1, SLC27A5, TGIF1, NCAM1, XRN2, NPM1, TMEM219, RPL29, UQCRC2, GNAI2, TPM1, LMO4, SNX6, MIS18BP1, ACAT2, APOO, HES4, RPS7, TUBB2B, POLD2, KIF2C, MT-CYB, COA3, RPS16, FANCD2, WDR43, NDUFA3, TPI1, CTXN1, BTG1, CHD9, COL2A1, ALPL, NR2F6, CDH2, PNISR, SOCS1, ALDH2, PAICS, CCT8, NOP56, RIDA, HBE1, TP53I3, RPL6, LIMCH1, JMJD1C, BCAP31, RDH11, MICOS13, PAX2, IER2, LIFR, FABP5, VAMP8, ZC3H13, PBK, DMAC1, CCDC167, FBLN1, SLC7A5, ARID1A, ATP5MC1, KRTCAP2, KIF5B, LSM10, DKC1, RASGRP2, MXD3, PLOD2, FNTA, NENF, OAZ1, CDCA2, SNRPF, RWDD1, CEP70, MXD4, CETN2, NOTCH3, EIF4A2, FKBP3, SINHCAF, THAP11, COX7A2, FRZB, SRSF7, IGFBP4, CTBP2, SNRPD1, BUB1, H3-3A, FADS2, ANAPC15, HJURP, ACTG1, TYMS, SMARCE1, IDI1, TRA2B, PSMG4, MFGE8, SUMF2, TUBA1C, PRPF31, THOC7, GPR176, VKORC1, SRSF10, SDHC, RPL8, NKTR, PBX1, GPATCH4, TMSB10, CHMP5, CALU, SELENOT, EEF1B2, EZR, HNRNPU, RIPPLY1, ERH, GTF2H5, CXADR, RHEB, HNRNPA1, HLA-A, TKT, PRSS23, PSIP1, ADRM1, CPE, MRPS6, USP44, UBALD2, LDHB, ETFA, RABL6, CYC1, AURKB, CDH11, TRIM44, CDK5RAP2, LHX1, HMGN2, MAP4K4, NDUFC2, SEC61G, L1TD1, RRBP1, SALL4, SOX11, RFC4, SMIM19, PNRC1, H2AX, HNRNPUL1, PPP1R14C, ARID3A, HSPA8, MARCKSL1, EMX2, DUSP6, HOXC8, FAM241B, BEX3, KRTCAP3, MDK, COX17, MSRB2, GLIPR2, KPNB1, PPP2CA, CCT4, ISG15, HTATSF1, ATP6V1F, TET1, NSD1, HNRNPAB, SMC1A, SELENOS, TEAD4, MFAP2, TMEM167A, DHCR7, SGO2, DBN1, RAB11A, PRRC2C, LGALS1, SMIM30, PSMA1, G2E3, SEC14L1, RARRES2, RBM8A, JARID2, NECTIN2, NHLRC3, BASP1, ARPC2, PXMP2, TM7SF2, ODF2, ARL5A, HNRNPA2B1, NMRK2, TACC3, CLDN5, MIDN, MRPL37, AKAP9, EMD, EIF3I, RPL11, GINS2, PDIA4, CITED1, GNB1, G6PC3, DCTN2, AUP1, HOXD8, DIAPH2, HAND1, DNAJA1, EIF5, SORL1, SURF4, METTL9, EMC6, LDHA, DTYMK, NUCB2, SFRP2, ARLN, JADE1, SLC16A1, PSMA3, TMEM147, SDF2L1, ID2, ZNF22, CECR2, BRK1, PRMT1, TSC22D3, CELF2, PIF1, GSTO1, MMAB, GDI2, INSR, APP, LSM3, MRPL40, GUCY1B1, FSTL1, PDIA6, EIF4EBP1, LSM4, TNRC6B, VRK1, ZDHHC12, B4GALT1, GOLIM4, OAF, C1orf56, DHCR24, POLR1D, CCNA2, STARD7, UQCC3, HPRT1, SSR4, SOD1, CHP1, CRABP1, GANAB, CTDNEP1, MAGED1, HOXB8, PRRX1, RPN1, SON, PRDX3, APLP1, ANAPC11, RPL36AL, ANAPC13, GABRB3, DNAJC8, GHITM, ALG5, HNRNPD, KXD1, CNIH4, NCOR1, PON2, IER3IP1, DAZAP1, POU5F1, MT1G, AAMDC, KIF18A, CNBP, PBRM1, SS18L2, EMC4, APEX1, SFRP1, AP2M1, RPL27, RPL24, RPL26, FHL1, NREP, COX7A2L, SERPINF1, MARCKS, SLIRP, PAX8, COX4I1, PDLIM7, TOMM7, PLK1, HLA-DMB, C6orf132, MT-ND4, ETFB, MECOM, TSPAN3, ORMDL1, ATP5MK, GADD45GIP1, RAMP2, CNN3, EMP2, RPS27, CXXC5, TMEM123, SF3B2, GOLM1, CLTA, MAD2L2, RPL12, IGF2, PAWR, PDGFRA, ARF1, XBP1, PSMD8, S100A16, POU5F1B, PGK1, FTH1, HSP90B1, MLEC, HOXD11, SMDT1, TXNL4A, GPX1, PAIP1, GYPC, BST2, FEN1, ACTL6A, PPT1, CCDC80, GAL, SSBP1, WT1, HOXB3, HOXA1, SLBP, SLC25A39, IFI16, RBBP7, NDUFAF3, MACROH2A2, CDC5L, FDFT1, TRMT112, S100A11, SELENOK, UXT, ZFP36L2, UBAC1, MT-CO3, SPG21, TOMM40, SNRNP40, CENPF, EID1, CALM1, EIF2S2, UQCC2, SOX4, SLC39A1, PRRX2, NT5DC2, ARHGAP11A, DHRS7, BRD4, PSRC1, TXN, PGRMC1, CFDP1, PYCARD, BIRC5, SYNE2, CENPH, ALDOA, MCTS1, DBF4, CHID1, CANX, CST3, CNPY2, N4BP2L2, CEP55, DLK1, EIF3D, RFC2, NR6A1, CDC25B, PCNA, UBE2V2, RBM25, RPL27A, RPLP2, SKP1, SMTN, KIF20A, KRT19, JPT1, RND2, MND1, SRP14, TPST2, SRP72, HOXA9, NUDC, GGH, EMID1, LAMTOR5, RPL39, MANF, SLC1A5, RPL3, ATP5F1A, DERL1, TM9SF3, SMIM26, RAD51AP1, DYNC1I2, CPVL, UQCRB, EPCAM, SPC24, POLR2J3, HEY1, DNAJA2, ATP5PF, CALM3, TMEM132A, COTL1, NDUFB1, PMPCB, NDN, MTDH, IGFBP5, YIPF6, SLC75A1, SLC25A3, PRKDC, GNAS, PSMB7, WASF2, C3orf80, RANBP1, CSTB, UQCR10, CBR1, PSMC3, SRSF6, EIF5A, C21orf58, RBM39, SNRPD3, NDUFB4, MCM3, TERF1, GCSH, GMNN, CDKN3, SNRNP25, PRCP, ATP5MF, IAH1, LGALS8, IP6K2, ZNF580, WAC, C12orf57, CENPU, CDX2, ADH5, RPL41, CACUL1, PDLIM2, MT-CO2, MYL12A, DEPDC1B, DECR1, HOXD9, CYB5B, RAC3, ATP5MC3, TRIM59, RPL31, RTL8C, SMCO4, SETD5, WTAP, RPL26L1, ARL6IP5, HNRNPF, RTF2, LYAR, KHDRBS1, PCMT1, ECHS1, TSPAN5, ZDHHC4, BAALC, DLGAP5, MYH10, HSP90AA1, RPS27A, HMGB1, SELENBP1, EIF4G2, AGPAT2, CLDN6, EIF3E, KRT18, DYNC2I2, TSR3, SERP1, MGST2, UBE2L6, MRPL51, BRD3, HNRNPM, WFDC2, RPS17, FEZ2, POLR3G, EXOSC8, PTOV1, MT-ATP6, TMED3, COL6A2, RACGAP1, FAU, SGO1, ZFP42, TUBB4B, RBPMS2, PRELID1, PSMA2, BPTF, C11orf58, SFXN1, CENPM, NUCLEOLIN, PRC1, GABARAPL2, ABCF1, FKBP1B, BNIP3, NMB, SAPCD2, REXO2, CD81, PPM1G, RPL23, APLP2, MZT2A, MRPL14, NOP10, HOXD1, GSTK1, ACTN4, TLK1, IGBP1, MCM6, MRPS12, HOXB7, MPC2, CCDC14, POLR2L, PPIB, MED4, SEPHS1, UFC1, HSD17B11, FH, UHRF1, TMEM205, UBE2F, KIF11, HIGD2A, OAZ2, RBMX, PRTFDC1, CCDC88A, TMCO1, ARHGEF39, ST13, HS3ST3B1, TXNL1, MAD2L1, APMAP, RPN2, RHOBTB3, RBM42, ZFAND5, AK4, RPS25, JUN, HSBP1, RPL34, BANF1, CUEDC2, GNG5, PYCR1, GIGYF1, SNRPG, DDX17, SRRM2, SSB, GPC4, CUTA, SPAG5, LUC7L3, YWHAG, PLEKHA1, ILF2, NOSIP, RPS15A, CKS1B, ADAR, VRTN, MCRIP2, ERP29, NAE1, MAGEF1, KRT8, TMEM97, ANP32B, CLU, LSM12, ZNF428, ACTR1A, YWHAZ, ECI2, ATP5MJ, PCBD1, GLG1, UBA1, ORC6, EFNB1, MT1H, TMBIM6, EAPP, PGAM1, PQBP1, IGF2BP1, ANP32E, MYL6B, PTGR1, UBL5, PKM, NOTCH2, POMP, KIF22, PXDN, LTAP1, TIMP1, BOD1, MMADHC, SELENOP, COX7B, TPGS1, MLLT3, RPS20, SOX2, TUBA1A, SARAF, FOXC2, SPCS2, IFITM3, OST4, PODXL, SERPING1, KNSTRN, BEX2, RPA2, RBPMS, RAN, CD151, SACK1D, XRCC5, PPP3CA, SUMO2, SLC38A2, MYL9, SRSF9, PSMC6, SIGMAR1, VAMP2, UQCRH, ATP1B3, RPL37, LSR, MRPL57, SPATS2L, PNRC2, PYURF, HNRNPH3, NDFIP1, CLIC1, CCDC25, PITX1, HSD17B10, AIFM1, COX5A, HSPB1, HSPD1, NDUFB2, COX6A1, PPIA, PHC1, RPL35A, ITGAE, STMN1, AKR1B1, COX6C, BUB3, CENPA, NDUFA10, SH3BGRL, EEF2, S100A10, ARHGAP11B, PFDN2, ARL6IP6, NCAPG, FKBP10, MIF, HSPA4, DBI, UBE2M, SNRPA1, NPC2, SNRPE, PIN4, LY6E, NDUFB5, SF1, HPF1, MYBL2, PRDX2, CDK4, BTG3, HMGN1, CIAO2A, TCEAL8, MRPL24, ABRAXAS1, KDELR1, TOR1AIP2, PPP1CC, PIMREG, ATP5MG, NDUFA1, DDX46, AOPEP, MCM5, TMEM160, ZC3H15, GSTP1, VBP1, HAUS1, RPL36A, RPS4X, THSD7A, RPLP1, UPP1, IPO5, GSTA4, APRT, FLRT3, AURKAIP1, HNRNPR, POLR2B, HMG20B, NME4, NUCKS1, HINT1, KIF4A, GPM6B, HES6, CSNK1E, TMED9, FKBP8, DDX6, RBM3, SSR2, ADISSP, SMARCA1, KGD4, TMEM88, RNASEH2C, FSCN1, NME1, INCENP, SRP9, RPS19, TMX1, MKI67, STX10, ASAH1, MSMO1, DDX39A, KIF5C, PAFAH1B2, RDX, ARPC5L, CNN2, DYNLRB1, FAM174C, PSMC4, TTK, KLHDC3, GPC3, EMC10, GRINA, PRDX4, TROAP, PDLIM5, TEX30, DYNLL1, PLIN3, QDPR, TPM2, NDUFB6, CITED2, TMED4, TMEM14C, PPDPF, RNF5, RPL15, BBLN, YBX3, TPX2, RPS14, HNRNPH2, C1QTNF4, SNRPD2, SLC25A6, SCAND1, BORA, EIF4EBP2, COL1A2, MYL12B, NDUFA12, WBP11, ATP5PO, CADM1, BEX1, RPL9, HNRNPA0, CPNE1, AKAP12, ZNF462, RAD21, RPL36, RPL21, RRM1, CISD1, PUF60, SEC63, TRA2A, HOXB9, IRF2BPL, ACTA2, CSRP2, NDUFA6, C12orf75, APH1A, TMA7, CCDC28B, HES1, COPE, PAPOLA, ZFP36L1, FDPS, PTN, TMEM106C, TMEM109, LAPTM4A, STOML2, IMP4, P4HB, KIF23, PSMB2, SULT1C4, PRXL2A, VGLL4, MT-ND3, SEC11C, CDC42SE1, CCDC85B, CLEC11A, COX20, CCDC34, MAP2K2, SKIL, CTSD, NME3, CENPN, ENHO, ATP5IF1, DDRGK1, AKR7A2, PSMB5, CYTH2, LITAF, PHF6, MT-ND4L, GIPC1, ARL3, ANK2, SMARCB1, PLTP, COPS6, ATP2B1, CDC42, ERCC1, RPL13, SSBP2, MT-ND6, KAT7, RPL10A, CAMLG, TSEN34, EIF3M, KNL1, UBC, CNMD, CACYBP, DNMT3B, CDKAL1, RPL7, NDUFB3, TUBB, NDUFA11, RPS24, RAC1, HMGCR, UBE2C, PTTG1IP, RTN4, RPL22, CNIH1, HELLS, BORCS7, ATF4, CRABP2, MRPL47, GPAA1, RACK1, RTRAF, XRCC6, BNIP3L, GNG4, PSMB1, LAGE3, DNAJB11, VDAC3, VCL, BUB1B, ANKRD11, HOMER3, PCLAF, CYSTM1, SERPINH1, IGFBP7, CYBA, BCAT1, RCOR2, BRI3, SAE1, CCNI, WDR83OS, EBP, SLC35B1, TTC19, DYNLT2B, SMARCC1, SYF2, AURKA, LBR, COMMD4, PPIG, RNF181, DCTN3, ITM2C, BAX, HYAL2, PSMA4, NASP, FAM89B, EDF1, ARL6IP1, IK, ASF1B, PEG10, MAGOH, RBM6, HOXC10, NDUFAF8, IL13RA1, BBX, MDM4, RNASEH2A, RPL10, CD59, TUSC3, SNRPC, HSD17B12, DPPA4, FLNA, RPS12, KIF15, COL5A2, PTGES3, CTNNA1, RPS10, CNPY3, CADM2, MAGOHB, RPL38, HMGA2, VTI1B, GLO1, FXYD5, CKAP5, HMGB3, YWHAQ, PAFAH1B3, FLOT1, FOXP1, MT-ND1, SPC25, TNFRSF12A, PSMD4, AP1S2, COL4A2, DDX5, QPRT, CKAP4, HSP90AB1, SEMA6A, CCNB2, CAMTA1, FUS, EVL, SLC37A4, KTN1, IFT25, ODC1, DPM3, JAGN1, TXNDC17, RPS23, NDC80, ECH1, BRD2, RPS18, CD63, TUBA1B, LSM7, RAB3IP, CDC25C, TIMCC, ACTC1, RPS27L, GGCT, ARHGEF10, UNC5B, CENPE, NQO2, HNRNPA3, EIF2S3, C1orf21, RPL30, RNF26, TMEM183A, GOLGA7, FGFBP3, CTSC, TMED2, MT1X, SUPT16H, RCN2, CHCHD1, TFG, WSB1, SESN3, PPIH, LRPAP1, TMSB4X, LSM5, IFITM2, PGRMC2, HIPK2, MEIS2, MRPS21, BOLA3, MCM10, RFC3, MESD, RTCB, POLR2I, GTF2I, SRRM1, RBFOX2, ZKSCAN1, CAPZA1, EFS, TMEM256, TUBB2A, SNRPB, GNG11, DNAJC9, ASPM, H3-3B, FBL, ATP6V1G1, LIG1, DDX18, TMEM121, YBX1, FGFR1, LYPD1, KIF14, SMS, WDR86, ARMCX6, SNRPB2, CHCHD5, DDOST, TSPYL1, HNF1B, SMC3, CMTM6, ARPC5, PPP1CB, REEP4, PHF14, MRPL23, PTP4A2, COL4A1, METAP2, THY1, CCNG1, CBX5, FRMD4B, PFN2, CNOT9, PSME2, GSN, PHKG1, RPS3, MRPL13, BCAS2, NONO, EIF1B, SLC38A1, RRM2, PCBP2, TECR, SRSF2, DMKN, ADAM17, ARHGAP24, UBXN4, MPLKIP, TRIR, ZNF503, DKK1, ARF4, CYB5A, RPLP0, PKDCC, YY1, NT5C3B, TNNT1, SF3B6, PFN1, SCAF11, ATP6V0B, RHOC, TADA3, MT2A, CHD7, ATP5F1E, SUB1, CD164, AK2, LMAN1, NACA, SCGB3A2, PSAT1, MCM7, TRIOBP, CYCS, ACOT7, DPYSL3, ISOC2, CSDE1, MGST3, RPS11, CTTN, NBDY, HOXA5, ERGIC3, PRKCSH, CAPRIN1, INSIG1, USP1, H1-10, ABI2, VPS29, NDUFA2, ANKRD40, BMP7, COMMD6, CALM2, PPA2, TSC22D1, ZWINT, CTTNBP2, EEF1E1, ISYNA1, SEC11A, HOXA7, BAZ1B, TMED10, ACTB, CAPZA2, HAT1, RAB5IF, HOXC9, LAMP1, COPZ1, JTB, NICOL1, RPS21, FRAT2, NHP2, POLR3GL, CDT1, ECT2, LPCAT1, RPL5, RPS28, DNMT1, RBX1, HAGHL, RTN3, PTPRS, ROMO1, H4C3, MEX3A, GLOD4, SHC1, IGFBP2, SNRPN, TIMM13, APOE, RPL28, TSPAN6, TCEAL9, VPS28, CCNG2, HOXB4, RNASEH1, COX6B1, C1QBP, TBCA, RHNO1, PMF1, FXYD6, ZNF706, SLC39A10, PHF19, KLK6, CALD1, COPS8, UCHL1, HMGN3, RHOA, RFLNB, SVIP, TCEAL5, DUSP23, PSMB3, CLDN3, VIM, NNAT, CPD, DHFR, REST, FTL, SHISA5, NSD3, DOK4, AIF1L, RAB17, NOP16, PLD3, ATP1B1, TPRKB, PSMA7, RAB11B, PODXL2, URAD, PRR13, CFAP20, CIRBP, TIMM10, SLC3A2, NDUFA5, NUSAP1, HMGB2, ALDH7A1, RPL37A, ATP5F1B, RPL39L, CDK16, CDCA8, HP1BP3, GUK1, PSMD2, CARHSP1, PRDX1, MAGED2, FKBP4, CLSPN, GAPDH, PARP1, CKB, HMGA1, ATXN10, ARF5, TTC3, YWHAE, ENO1, MAT2A, RPL4, SEC62, KPNA2, RBP1, TMEM98, NDUFA13, MRPS34, B2M, MID1IP1, HADHA, PTP4A1, AK3, H2AZ1, ID1, EWSR1, SAT1, CMTM3, SHISA2, KDM1A, HOOK2, SNW1, NDUFS6, CLPTM1L, ATP5MC2, SSRP1, COX7C, TAF7, PHPT1, ESD, EIF3L, MYDGF, WFIKKN1, RPL35, IDH2, TAF1D, CENPK, TIPE1, POLR2K, SORBS2, MT-ND5, BCAM, AMD1, SKAP2, MZT1, SDCBP, SNU13, PIM2, GPSM2, DNAJC1, EZH2, TGFBI, NOP53, CRB2, RPS13, C5orf15, JAG1, PGLS, SNRNP70, IFI27L1, CD276, NPM3, HNRNPDL, CDCA4, BEX4, TPM4, OCIAD2, HOXB2, DCTPP1, DUT, BMP4, PSME1, PTMS, USP11, RAB7A, PNN, CKAP2, CELF1, TCF7L1, SPINT2, MGST1, CCND1, CDK1, ID4, CCDC12, FABP7, LIN28A, EPM2AIP1, LRRC75A, DNPH1, DEPDC1, PLVAP, NPW, CCAR1, DDAH2, RPL13A, DYNLT1, LARP1, NAP1L1, EI24, SRI, TMSB15A, RPS15, UBE2I, NR2F2, GRN, SALL2, ATP5PB, NDUFB9, KIF1A, RDH10, TCEAL4, TXNDC12, COPRS, RPS8, LAPTM4B, RMI2, USP22, SELENOW, EIF3A, ACLY, POLR2G, KDELR2, RPL14, PLIN2, SSBP3, PTRHD1, RPS2, EIF2AK4, NDUFS5, UQCR11, OSTC, SQLE, COPS3, ATP6AP2, CCNF, PGP, MEAF6, BAZ1A, SMC4, ILF3, FKBP2, TOP1, MORF4L2, UBE2D2, GNAI3, PTTG1, RFXANK, TMEM50A, ITM2B, MAL2, TP53, IRF2BP2, UBA52, DDIT4, CHCHD10, OXA1L, NSA2, CCN1, SEC61A1, RCN1, PARK7, ARHGAP29, OPN3, CDC20, VAT1, EIF3F, LMAN2, UBE2S, SKA2, PABPC1, TCEA2, ZNF703, ARID4B, DEK, CALR, MT-ND2, SH3BGRL3, CFL1, TSPAN12, UGP2, NAA38, CD99, KMT2E, REC8, UTRN, UBE2R2, SPRY1, MRPL44, RAB34, IFI27L2, S100A6, NEK2, EMG1, TPT1, COXFA4, UBB, MXRA8, NDUFB7, TRAPPC2L, EIF3H, HACD3, HOXA10, PFDN5, SPARC, CEBPD, HINT2, EMP3, PDIA3, BSG, MACROH2A1, DAD1, RPS5, SSBP4, RPSA, MT-CO1, SLC2A3, BAD, WNT5A, TLE4, PLPP2, CD9, MDH1, ATP5F1C, MRTO4, SPP1, SRSF3, BTF3, ADM, CYB5R3, UBXN1, MLLT11, GLRX5, AMIGO2, APOC1, CD320, CD24, SFPQ, CKLF, IGDCC3, ZSCAN10, ANAPC16, FOXH1, HNRNPK, MSRB1, YWHAH, YWHAB, RPS3A, H2AZ2, MTHFD2, ATP5PD, HOXC6, CHAF1A, FADS1, HSPE1, EGFL7, PHIP, SSU72, CLDN7, SRM, SIVA1, MTF2, TIMM17B, LAMTOR1, R3HCC1, PPP2R1A, CCNC, S100A13, ELOB, RNF7, HMMR, CENPW, VCP, CBX1, PTMA, MRPL42, DDT, SRSF5, TK1, ANXA5, BCL7C, PRDX6, OCIAD1, PSMB6, SCD, YIPF3, UBE2T, RPL22L1, RRAS2, LAMTOR4, HOXB6, POLR3K, PPP1R1A, GTF3C6, NDUFS7, PHGDH, PDLIM1, PCM1, ELOVL6, EIF4A1, FAM162A, RSRC2, LETM1, LYPD6B, IGF2BP2, PPP1R14B, UCP2, TCF4, MTIF3, ATRX, TPM3, CTNNB1, GPRC5C, MKKS, KDM5B, RPL17, APELA, ABRACL, GJA1, TMEM14A, TMEM14B, TRIM71, PSAP, PFDN1, MZT2B, TMPO, PLAAT3, CENPV, CD74, PGF, MDFI, HMGN5, CKAP2L, TMEM165, PDPN, UBE2E3, MYL6, CDCA3, LIPC, ITGB3BP, PLEKHO1, SNAPIN, DDX21, SPDL1, SVBP, MRPL22, PCOLCE, TAGLN, KIF20B, MAP1B, TRAPPC1, FASN, SUCLG1, CRIPTO, MORF4L1, TPR, RPA3, ERGIC2, NDUFB11, NDUFS4, CDX4, SAP18, PTGER2, TSTD1, KCMF1, IMPA2, AKIRIN1, AHCY, CYP2S1, KHSRP, ID3, MRPS15, IL11RA, DSP, SMARCA4, CWC15, TLE5
Column: 41467_2019_13382_MOESM11_ESM.xlsx-ST11_d0715_celltype_mapping-Unnamed_6
Caption: joint clustering analysis of D0, D7 and D15 organoids (Supplementary Fig. 13, Supplementary Data **8**)  Supplementary Data 8

Paper: PMC6884507 (part 3 of 4)
